Paper: PMC6507620
Gene lists read by software from the paper's tables and supplementary files (Rummagene). Names were converted to human gene symbols, whatever the organism studied; row order is not kept.

Column: fphar-10-00459.nxml--No
Caption: expected to be highly stable with no aggregation of droplets in the continuous phase (**Table 2**)  The particle size, PDI, and zeta potential (surface charge) of TAL loaded various LFCS formulationsF1AF1F2AF2F3AF3F4AF4F5AF5F6AF6F7AF7
Genes (8): F3, AFF1, F5, F7, EFNA5, AFDN, ATP5PF, F2
